Gene lists read by software from the paper's tables and supplementary files (Rummagene). Names were converted to human gene symbols, whatever the organism studied; row order is not kept.

Genes (2272): AAK1, AASDH, AASS, ABCA1, ABCA2, ABCA8, ABCB7, ABCC1, ABCC4, ABCC9, ABCD2, ABCD3, ABCD4, ABHD18, ABHD2, ABHD3, ABI1, ABI3BP, ABL1, ABLIM1, ABR, ACAA1, ACACA, ACADM, ACADVL, ACAP2, ACAP3, ACER3, ACO1, ACSBG1, ACSL3, ACSS1, ACSS3, ACTB, ACTG1, ACTN1, ACTN2, ACTN4, ACTR10, ACTR2, ACTR3B, ACYP2, ADAM23, ADAMTS17, ADAMTSL3, ADCY2, ADCY8, ADCY9, ADD1, ADD3, ADGRB3, ADGRG1, ADGRL1, ADGRL3, ADGRV1, ADHFE1, ADI1, ADIPOR2, ADK, ADM, AEBP1, AFDN, AFG1L, AGAP1, AGAP3, AGBL4, AGFG2, AGL, AGO2, AGPAT4, AGT, AHCTF1, AHCYL1, AHCYL2, AHDC1, AHI1, AHNAK, AIFM3, AIG1, AK5, AKAP10, AKAP12, AKAP7, AKAP9, ALCAM, ALDH1A1, ALDH1L1, ALDH7A1, ALK, ALKBH5, ALMS1, ALPK1, AMMECR1, AMY2B, AMZ2, ANAPC16, ANGEL2, ANGPT1, ANGPTL4, ANK2, ANK3, ANKAR, ANKDD1A, ANKFN1, ANKRD10, ANKRD11, ANKRD12, ANKRD17, ANKRD26, ANKRD29, ANKRD44, ANKS1B, ANKUB1, ANLN, ANO10, ANO4, ANO5, ANO8, ANOS1, ANXA11, AP2A2, AP2B1, AP3B1, AP3B2, AP3D1, APBA1, APBA2, APC, APC2, APCDD1, APIP, APOC1, APOE, APOLD1, APOO, APP, APPL2, AQP1, AQP4, AR, ARFGEF1, ARGLU1, ARHGAP1, ARHGAP10, ARHGAP24, ARHGAP31, ARHGAP32, ARHGAP39, ARHGAP42, ARHGAP5, ARHGAP6, ARHGEF10L, ARHGEF11, ARHGEF12, ARHGEF26, ARHGEF3, ARHGEF4, ARHGEF9, ARID1A, ARID1B, ARID4A, ARID5B, ARL13B, ARL15, ARL3, ARMC3, ARMC8, ARMCX4, ARMH1, ARMH4, ARNT2, ARPP21, ARSG, ARSJ, ASAP2, ASCC1, ASCC3, ASPH, ASRGL1, ASTN1, ASTN2, ATAD1, ATAD2B, ATE1, ATF3, ATF7IP2, ATL2, ATOH8, ATP10B, ATP10D, ATP13A4, ATP13A5, ATP1A2, ATP1B1, ATP1B3, ATP2A2, ATP2B1, ATP2B2, ATP2C1, ATP5F1E, ATP5MG, ATP5MJ, ATP5PF, ATP6V1H, ATP9A, ATP9B, ATR, ATRN, ATRNL1, ATRX, ATXN10, AUTS2, AVIL, B3GALNT2, B3GALT5, B3GAT2, B4GALNT4, BAALC, BABAM2, BACE2, BAG3, BAIAP2, BAIAP3, BANP, BAZ2B, BBS2, BCAN, BCAR3, BCAS1, BCKDHB, BCL2L1, BCL2L14, BCL6, BCLAF3, BCR, BDH1, BDP1, BEX3, BHMT2, BICC1, BICD1, BID, BIRC6, BLTP1, BMP2K, BMPER, BMPR1A, BMPR1B, BNC2, BNIP3L, BOC, BOD1L1, BRAF, BRD10, BRD4, BRINP1, BRINP2, BRINP3, BRWD1, BSG, BTAF1, BTBD10, BTBD8, BTRC, C10orf90, C11orf58, C11orf65, C1orf122, C1orf52, C1orf54, C2CD2, C2CD5, C2orf72, C3, C3orf70, C8orf34, C9orf85, CA12, CAAP1, CAB39L, CABLES1, CACHD1, CACNA1A, CACNA1B, CACNA1C, CACNA1D, CACNA2D3, CACNB2, CADM1, CADM2, CADPS, CALD1, CALM1, CALN1, CAMK1D, CAMK2D, CAMK4, CAMTA1, CAP2, CAPN2, CAPN7, CAPRIN2, CAPS2, CAPZA1, CARMIL1, CARS1, CASD1, CASK, CASTOR2, CAT, CATSPERE, CATSPERT, CBR4, CC2D2A, CC2D2B, CCDC102B, CCDC14, CCDC171, CCDC191, CCDC24, CCDC3, CCDC40, CCDC62, CCDC66, CCDC7, CCDC82, CCDC85A, CCDC88A, CCNC, CCNL2, CCPG1, CCS, CCSER1, CCSER2, CCT4, CD22, CD38, CD44, CD46, CD47, CD99, CDC14B, CDC16, CDC42BPA, CDH10, CDH12, CDH2, CDH20, CDH23, CDHR3, CDK13, CDK18, CDK19, CDK5RAP3, CDK8, CDKL1, CDR2, CEBPD, CECR2, CELF2, CEP112, CEP164, CEP192, CEP350, CEP43, CEP57, CEP63, CEP85L, CERCAM, CERS4, CERS6, CFAP221, CFAP44, CFAP47, CFAP54, CFAP70, CGGBP1, CGNL1, CHCHD10, CHCHD2, CHD9, CHI3L1, CHKA, CHL1, CHMP6, CHN1, CHORDC1, CHPT1, CHRDL1, CHST1, CHST11, CHST15, CHST6, CHST9, CHSY1, CHURC1-FNTB, CIRBP, CISD1, CKB, CKMT2, CLASP1, CLASP2, CLASRP, CLCN3, CLDN10, CLEC16A, CLHC1, CLIC4, CLIP1, CLIP2, CLIP4, CLK4, CLMN, CLTC, CLYBL, CMC2, CMIP, CMTM4, CMYA5, CNIH3, CNKSR2, CNN3, CNOT4, CNTN1, CNTN2, CNTN3, CNTNAP2, CNTNAP3, CNTNAP3B, CNTNAP4, COA1, COL11A1, COL16A1, COL19A1, COL21A1, COL23A1, COL27A1, COL4A2, COL4A5, COL5A3, COL8A1, COLEC12, COMMD1, COMMD10, COMMD6, COPS9, COX20, COX4I1, COX6C, COX7B, COX7C, COXFA4, CP, CPAMD8, CPE, CPEB1, CPEB4, CPLANE1, CPNE2, CPNE8, CPQ, CPT1A, CRB1, CRB2, CREB5, CREBBP, CREBZF, CRIM1, CRK, CRLF3, CRLS1, CRTC1, CRY2, CRYBG3, CRYL1, CRYM, CSAD, CSF1, CSGALNACT1, CSMD1, CSMD3, CSNK1A1, CSPG5, CSRP1, CST3, CSTB, CTBP2, CTNNA2, CTNNA3, CTXND1, CUEDC1, CUL5, CUX1, CWC27, CXCL14, CXXC5, CYB5A, CYB5B, CYFIP2, CYP2J2, CYP46A1, CYP4V2, CYP7B1, DAAM2, DACH1, DAPK1, DARS1, DBI, DCAF10, DCAKD, DCHS2, DCLK1, DCLK2, DCUN1D1, DDAH1, DDHD1, DDIT4, DDR2, DDX17, DDX18, DDX24, DDX5, DDX50, DEAF1, DECR1, DENND1B, DENND4A, DENND4C, DENND5B, DENR, DEPTOR, DGKB, DGKD, DGKG, DHFR, DHRS3, DHRSX, DHX29, DHX32, DHX36, DIO2, DIP2B, DIP2C, DIXDC1, DLC1, DLG2, DLGAP1, DLGAP2, DMGDH, DMTF1, DMXL1, DMXL2, DNAAF9, DNAH14, DNAH7, DNAJA1, DNAJB1, DNAJB14, DNAJB2, DNAJB6, DNAJC5, DNAJC6, DNER, DNM1L, DNM2, DNM3, DNMT3A, DOCK1, DOCK10, DOCK3, DOCK4, DOCK9, DPF3, DPH6, DPP10, DPP6, DPP8, DPY19L2, DPY19L3, DPYD, DPYSL2, DPYSL3, DRC11, DSCAML1, DTNA, DYNC2H1, DYNC2I1, DYNC2LI1, DYNLL1, DZIP1, DZIP3, E2F3, EAF2, EBF4, ECE1, ECHDC2, ECPAS, EDEM3, EDIL3, EDNRB, EEA1, EEF1A1, EEIG1, EFCAB6, EFEMP1, EFHD1, EFR3A, EFR3B, EGF, EGFR, EGLN3, EHMT1, EID1, EIF1, EIF2S3, EIF3E, EIF5, EIF5B, ELMO1, ELN, ELOVL2, ELOVL5, ELOVL6, ELOVL7, ELP4, EML4, EMP1, ENAH, ENHO, ENO4, ENOSF1, ENOX1, ENPP2, ENSA, ENTPD1, ENTREP1, EPB41L1, EPB41L2, EPB41L5, EPC1, EPHA4, EPHA5, EPHA6, EPHB1, EPM2A, EPS15, EPS8, ERBB4, ERBIN, ERCC8, ERGIC1, ERI2, ERLEC1, ERO1B, ESRRG, ESYT2, ETFA, ETFDH, ETNPPL, ETV1, EXOC1, EXOC7, EXPH5, EXT1, EXTL2, EYA1, EYA2, F3, FABP5, FADS2, FADS3, FAF1, FAM107B, FAM120A, FAM135B, FAM162A, FAM171B, FAM181B, FAM184A, FAM185A, FAM193A, FAM199X, FAM204A, FAM20C, FAM219A, FAM227B, FANCC, FAP, FAR1, FARP1, FARS2, FASTKD1, FAT3, FBN1, FBXL13, FBXL17, FBXL2, FBXL4, FBXL5, FBXL7, FBXO2, FBXO21, FBXO32, FBXO42, FBXO7, FBXW11, FERMT2, FEZ2, FGD4, FGD6, FGF14, FGF2, FGFR1, FGFR1OP2, FGFR2, FGFR3, FGGY, FHIT, FIGN, FILIP1L, FKBP10, FKBP5, FKBP9, FKTN, FMN2, FN1, FNBP1L, FNBP4, FNDC3A, FOS, FOSL2, FOXG1, FOXJ3, FOXK1, FOXN3, FOXRED1, FRMD4A, FRMD4B, FRMPD3, FRS2, FRY, FRYL, FSIP2, FSTL5, FTCDNL1, FTH1, FTL, FTO, FUT9, FXR1, FXYD1, GAB1, GABBR1, GABRA2, GABRB1, GABRG1, GALNT1, GALNT11, GALNT13, GALNT15, GALNT16, GALNT7, GALNT8, GAPDH, GARNL3, GATAD1, GBE1, GCC2, GCFC2, GCNA, GDAP1, GEM, GFAP, GFPT2, GFRA1, GJA1, GJB6, GLCCI1, GLDC, GLI3, GLIS3, GLMN, GLRX, GLUD1, GLUL, GMPR, GNA14, GNAO1, GNAQ, GNB1, GNPTAB, GOLGA1, GOLGA4, GOLGA8A, GOLGA8B, GOLGB1, GOPC, GPAM, GPATCH2, GPATCH2L, GPATCH8, GPBP1L1, GPC5, GPC6, GPCPD1, GPD2, GPHN, GPLD1, GPM6A, GPM6B, GPR135, GPR155, GPR173, GPR37L1, GPRC5B, GPT2, GRAMD1B, GRAMD1C, GREB1, GRIA2, GRID1, GRID2, GRIK2, GRIK4, GRIN2A, GRIN2C, GRIP1, GRK3, GRK5, GRM3, GRM7, GSAP, GSE1, GSTCD, GTF2I, GTF2IRD1, GTF3C6, GYS1, H3-3B, HACD2, HACD3, HADHA, HDAC4, HDAC5, HDAC8, HDAC9, HDDC2, HDHD3, HECTD1, HECTD2, HELZ, HEPACAM, HEPH, HEPN1, HERC1, HERC2, HERPUD2, HES4, HFM1, HGSNAT, HHIPL1, HIBADH, HIBCH, HIF1A, HIF3A, HINT1, HIP1, HIPK2, HIVEP1, HLA-A, HLTF, HMBOX1, HMG20A, HMGB1, HMGCLL1, HMGN1, HMGN2, HMGN3, HNF4G, HNRNPA2B1, HNRNPC, HNRNPD, HNRNPDL, HOOK3, HOPX, HPCAL1, HPSE2, HS2ST1, HS3ST5, HS6ST1, HS6ST3, HSD17B12, HSD17B4, HSDL2, HSF4, HSP90AA1, HSP90AB1, HSPA1B, HSPA4, HSPA4L, HSPA5, HSPB1, HSPB8, HSPE1-MOB4, HSPH1, HTRA1, HTT, HVCN1, ICA1L, ICE1, ID2, ID4, IDH2, IDS, IFITM3, IFNGR2, IFRD1, IFT88, IGF1R, IGFBP5, IGFBP7, IGSF10, IGSF11, IL1RAPL1, IL33, IL7, ILK, IMMP1L, IMMP2L, INF2, INO80D, INPP1, INPP4B, INPP5B, INSR, INTS10, INTU, INVS, IQCJ-SCHIP1, IRAG1, IRAK1BP1, IRAK2, IRS2, ITFG1, ITGA2, ITGA7, ITGA9, ITGAV, ITGB1, ITGB3BP, ITGB8, ITM2B, ITM2C, ITPK1, ITPKB, ITPR2, ITSN1, JAKMIP3, JARID2, JDP2, JMJD1C, JUN, KALRN, KANK1, KANSL1, KANTR, KAT2B, KATNAL2, KATNBL1, KAZN, KBTBD12, KCND2, KCND3, KCNE4, KCNH8, KCNIP1, KCNIP4, KCNJ3, KCNMA1, KCNMB4, KCNN3, KCNQ3, KCTD13, KCTD16, KCTD3, KCTD8, KDM4B, KDM4C, KDM5B, KIAA0319, KIAA0319L, KIAA0586, KIAA0825, KIAA0930, KIAA1217, KIAA1671, KIAA1958, KIDINS220, KIF13A, KIF1A, KIF1B, KIF21A, KIF3A, KIF5B, KIF5C, KIF6, KIFAP3, KIRREL3, KITLG, KLF12, KLF6, KLHDC10, KLHL13, KLHL2, KLHL23, KLHL28, KLHL5, KLHL8, KMT2E, KMT5B, KNOP1, KPNA3, KPNA5, KREMEN1, KRIT1, KTN1, KYAT1, L3MBTL4, LAMA2, LAMP2, LANCL2, LARGE1, LARP1, LARP1B, LCLAT1, LDAH, LDB2, LDHB, LDLR, LENG8, LETMD1, LGI1, LGI4, LGR4, LHFPL2, LHFPL6, LHX2, LIFR, LIN52, LINGO1, LMBRD1, LMLN, LMNA, LMNTD1, LMO3, LMOD1, LONP2, LONRF2, LPIN1, LPP, LRAT, LRIG1, LRMDA, LRP1, LRP12, LRP1B, LRP2, LRP4, LRPPRC, LRRC1, LRRC3B, LRRC49, LRRC4C, LRRC7, LRRFIP2, LRRN1, LRRN3, LRSAM1, LSAMP, LSMEM1, LTBP1, LTN1, LUC7L3, LUZP1, LYPLAL1, LYVE1, MACROD1, MACROD2, MAD1L1, MAFF, MAGED1, MAGI1, MAGI2, MAGI3, MAK, MALRD1, MAMDC2, MAML2, MAML3, MAN1A2, MAN1C1, MAN2A1, MAOA, MAOB, MAP1A, MAP1B, MAP2, MAP3K13, MAP3K14, MAP3K5, MAP4K3, MAP4K5, MAP7, MAP9, MAPK10, MAPK4, MAPK8, MAPKAPK2, MAPKBP1, MAPRE2, MAPT, MARCHF3, MARCHF7, MARK1, MARK4, MAST4, MAT2A, MATN2, MBD5, MBNL2, MBOAT2, MBP, MCCC1, MCF2L2, MCM9, MDH1, ME1, ME2, MED12L, MEF2C, MEF2D, MEGF10, MEIS1, MEIS2, MERTK, METRN, METTL15, METTL24, MFAP3, MFAP3L, MFF, MFGE8, MFSD11, MGAT4C, MGAT5, MGLL, MGRN1, MGST1, MIB1, MICA, MICAL3, MICU3, MID1, MINDY3, MKLN1, MKRN3, MLLT3, MMD2, MMP28, MNAT1, MOB1B, MOB3A, MOB3B, MOBP, MON2, MOV10, MOXD1, MPC1, MPHOSPH8, MPPED2, MRAS, MRC2, MRO, MRPL33, MRPL51, MRPS16, MRPS25, MRPS5, MRPS6, MSH3, MSRB3, MT-ATP6, MT-CO1, MT-CO2, MT-CO3, MT-CYB, MT-ND1, MT-ND2, MT-ND3, MT-ND4, MT-ND4L, MT-ND5, MT1E, MT1X, MT2A, MT3, MTERF1, MTERF4, MTF2, MTHFD1L, MTIF3, MTM1, MTMR1, MTMR10, MTMR3, MTR, MTREX, MTURN, MTUS1, MTX2, MXD4, MYCBP2, MYEF2, MYH9, MYO10, MYO1D, MYO1E, MYO5C, MYO6, MYO9A, MYO9B, MYOF, MYRF, MYRIP, N4BP2L2, NAALADL2, NACA, NAIP, NALF1, NAP1L4, NAPEPLD, NASP, NAV3, NBEA, NBEAL1, NCAM1, NCAN, NCKAP1, NCKAP5, NCOA1, NCOR1, NCS1, NDFIP1, NDRG2, NDRG4, NDUFA12, NDUFAF8, NDUFB2, NDUFB3, NDUFB4, NDUFS4, NDUFV1, NEBL, NEDD4L, NEDD9, NEGR1, NEK1, NEK9, NEO1, NF1, NFASC, NFAT5, NFE2L2, NFIA, NFIC, NFIX, NHS, NHSL1, NID1, NIN, NIPBL, NIPSNAP2, NKAIN2, NKAIN3, NKAIN4, NKTR, NLGN1, NLGN4X, NMD3, NME3, NMNAT3, NMT1, NNT, NOD1, NOL4, NOL4L, NOS1AP, NOTCH2, NOVA1, NPAS2, NPAS3, NPEPPS, NPL, NR3C2, NR4A1, NRBP2, NRCAM, NRDC, NRF1, NRG2, NRG3, NRP1, NRP2, NRSN1, NRXN1, NRXN3, NSD3, NSMAF, NSRP1, NSUN3, NT5E, NTM, NTNG1, NTRK2, NTRK3, NUCB2, NUFIP2, NUMB, NUP58, NUPR1, NUS1, OAF, OAT, OCIAD1, ODR4, OGA, OLA1, OLFM2, OMG, OOEP, OPHN1, ORC2, ORC3, ORMDL1, OSBP2, OSBPL11, OSBPL1A, OSBPL3, OSBPL6, OTUD7A, OTUD7B, OXTR, P2RX7, P2RY14, P3H2, PAAF1, PACS1, PADI2, PAM, PAMR1, PAN3, PAPLN, PAQR3, PARD3, PARD3B, PARG, PARP6, PAXBP1, PBRM1, PBX1, PC, PCBD2, PCCA, PCDH10, PCDH7, PCDH9, PCED1B, PCGF5, PCLO, PCM1, PCMTD1, PCNX1, PCNX2, PCNX4, PCSK6, PCTP, PDCD6IP, PDE10A, PDE1A, PDE1C, PDE3A, PDE4B, PDE4D, PDE4DIP, PDE7B, PDGFC, PDGFRB, PDK3, PDK4, PDLIM3, PDLIM5, PDS5A, PDS5B, PDXDC1, PDZD8, PDZRN3, PDZRN4, PEAK1, PEBP1, PER3, PEX5L, PFDN1, PFDN5, PFKFB3, PFKP, PGM1, PGP, PHACTR1, PHACTR3, PHC1, PHC3, PHF14, PHF20L1, PHF21B, PHIP, PHKA1, PHKB, PHLPP1, PHYHD1, PI16, PIAS2, PIBF1, PID1, PIEZO2, PIGC, PIGN, PIGZ, PIK3C2A, PIK3R1, PIP4K2A, PIRT, PITPNC1, PITPNM2, PJA2, PKD1, PKIA, PKN2, PKNOX1, PKP4, PLA2G4C, PLAGL1, PLCB1, PLCB4, PLCD3, PLCE1, PLCG1, PLCG2, PLCL1, PLCXD3, PLD1, PLD5, PLEC, PLEKHA5, PLEKHG1, PLEKHG3, PLEKHH1, PLEKHO1, PLOD1, PLOD2, PLP1, PLPP1, PLPP3, PLSCR4, PLXDC2, PLXNA2, PMP2, PMP22, PMS1, PNISR, PNKD, PNN, PNPLA6, PNPLA8, POFUT3, POGZ, POLE2, POLI, POLK, POLR2F, PON2, POU2F1, POU3F2, POU6F2, PPCDC, PPDPF, PPFIA2, PPIP5K2, PPM1B, PPM1K, PPM1L, PPP1R12A, PPP1R12B, PPP1R15A, PPP1R1B, PPP1R3C, PPP1R9A, PPP2R2B, PPP2R2C, PPP2R3A, PPP2R5A, PPP3CA, PPP3CB, PPP3CC, PPP6R3, PPWD1, PRDM16, PRDM5, PRDX1, PRELID2, PREPL, PREX2, PRICKLE2, PRIMPOL, PRKACB, PRKAG2, PRKAR2A, PRKCA, PRKCE, PRKD1, PRKG1, PRKN, PRKX, PROS1, PRP4K, PRPSAP1, PRR16, PRRC2C, PRRX1, PRSS23, PRTFDC1, PRUNE2, PSD3, PSMA3, PSMG4, PTAR1, PTCD3, PTCH1, PTEN, PTGES3, PTN, PTOV1, PTPN13, PTPN4, PTPN9, PTPRD, PTPRE, PTPRG, PTPRK, PTPRS, PTPRZ1, PURG, PUS7L, PXK, QDPR, R3HDM1, RAB11A, RAB11FIP2, RAB11FIP3, RAB28, RAB3GAP2, RAB4A, RAB6A, RABGAP1, RABGAP1L, RABL6, RAD51B, RAD9A, RAI1, RALGAPA1, RALGAPA2, RALGDS, RALGPS1, RALYL, RAMP1, RANBP9, RANGAP1, RAP1GAP2, RAPGEF1, RAPGEF4, RAPGEF5, RAPH1, RASA1, RASA2, RASGEF1A, RASGEF1B, RASL10A, RASL12, RASSF4, RASSF8, RAVER2, RB1CC1, RBBP6, RBFOX1, RBFOX2, RBL2, RBM14-RBM4, RBM25, RBM26, RBM28, RBM39, RBMS3, RBMX, RBPMS, RCAN2, RCN2, RDX, RECK, REPS1, RERG, RETREG1, REV3L, RFTN1, RFX2, RFX3, RFX4, RFX7, RGL1, RGMA, RGS11, RGS20, RGS6, RGS7, RGS9, RHBDD1, RHOB, RHOBTB3, RHOJ, RHOQ, RHPN1, RIC1, RIC3, RIDA, RILPL1, RIMKLB, RIMS1, RIN2, RLBP1, RNF111, RNF130, RNF150, RNF180, RNF19A, RNF216, RNF217, RNH1, RNMT, RNPC3, ROBO1, ROBO2, ROCK2, ROR1, RORB, RPAP2, RPGR, RPL10, RPL11, RPL14, RPL15, RPL19, RPL23, RPL23A, RPL24, RPL27A, RPL29, RPL30, RPL32, RPL35A, RPL36AL, RPL37, RPL38, RPL41, RPL5, RPL7, RPLP1, RPLP2, RPP38, RPS11, RPS12, RPS13, RPS15, RPS23, RPS24, RPS25, RPS27A, RPS4X, RPS6, RPS6KA2, RPS6KA5, RPS6KC1, RPS7, RSF1, RSRP1, RTN1, RTN3, RTN4, RUFY3, RUNX1, RUVBL2, RXRA, RYK, RYR1, RYR2, RYR3, S100A1, S100A13, S100B, SALL3, SAMD11, SAMD12, SAMD4A, SAMHD1, SAP18, SARAF, SASH1, SAT1, SAT2, SBF2, SCAF11, SCAPER, SCARA3, SCD, SCFD1, SCFD2, SCG3, SCGB2B2, SCLT1, SCMH1, SCML1, SCN1A, SCP2, SCRG1, SCRN3, SDC2, SDC4, SDK1, SDS, SEC13, SEC23A, SEC31A, SEC62, SEC63, SECISBP2, SECISBP2L, SEL1L3, SELENOF, SELENOI, SEMA3D, SEMA4A, SEMA4B, SENP5, SENP6, SENP7, SERF2, SERINC5, SERP1, SERPINE2, SERPINH1, SERPINI2, SETD3, SETD4, SETD5, SETX, SF1, SF3B1, SFMBT2, SFPQ, SFXN1, SFXN5, SGCE, SGIP1, SGK1, SGK3, SGPL1, SH3BGR, SH3GL1, SH3GL3, SH3GLB1, SH3PXD2A, SH3RF1, SH3RF3, SHC2, SHPRH, SHROOM3, SHROOM4, SIK3, SIPA1L1, SIPA1L3, SIRPA, SKI, SKIC3, SKIC8, SLAIN1, SLAIN2, SLC14A1, SLC15A2, SLC16A9, SLC18B1, SLC1A2, SLC1A3, SLC1A4, SLC20A2, SLC22A15, SLC24A2, SLC24A4, SLC25A12, SLC25A27, SLC25A29, SLC25A36, SLC25A37, SLC25A46, SLC25A48, SLC26A3, SLC27A1, SLC27A6, SLC30A10, SLC30A9, SLC35D4, SLC35F1, SLC35F5, SLC35H1, SLC38A1, SLC38A2, SLC39A11, SLC39A12, SLC39A14, SLC3A2, SLC44A1, SLC44A3, SLC47A2, SLC4A4, SLC5A11, SLC6A1, SLC6A11, SLC6A9, SLC7A1, SLC7A11, SLC7A2, SLC7A5, SLC9A6, SLCO1A2, SLCO1C1, SLCO3A1, SLF2, SLIT1, SLITRK2, SLTM, SLX4IP, SMAD1, SMAD9, SMARCA2, SMARCA4, SMC5, SMCHD1, SMG1, SMIM8, SMOC1, SMURF1, SMURF2, SNCA, SND1, SNED1, SNRK, SNRNP70, SNTA1, SNTB1, SNX14, SNX25, SNX29, SOBP, SOD1, SON, SORBS1, SORCS2, SORCS3, SORT1, SOS2, SOX2, SOX5, SOX6, SPAG1, SPAG16, SPAG9, SPARC, SPARCL1, SPATA1, SPATA6, SPATA7, SPDYE3, SPIN1, SPOCK1, SPOCK3, SPON1, SPOP, SPP1, SPPL2B, SPRED1, SPRED2, SPRY2, SPSB1, SPTAN1, SPTBN1, SRCIN1, SRGAP1, SRGAP2, SRGAP3, SRI, SRP14, SRP54, SRPX, SRPX2, SRRM1, SRRM2, SRSF11, SRSF2, SRSF4, SRSF5, SRSF7, SSBP2, SSBP3, SSH2, ST18, ST3GAL5, ST3GAL6, ST6GAL1, ST6GALNAC3, ST7, ST8SIA1, STAG1, STARD13, STARD3, STAT3, STIP1, STK17B, STK3, STK32A, STK33, STK39, STK40, STOM, STON2, STOX1, STRADB, STRBP, STRIP2, STRN3, STX8, STXBP1, STXBP5, SUCO, SUFU, SUGCT, SUGP2, SULT1A1, SUMF1, SUPT3H, SYCP3, SYNDIG1, SYNE1, SYNJ2, SYNM, SYNPO2, SYT11, SYT14, SYTL4, TAB2, TAF15, TAF1D, TANC1, TANC2, TANK, TAOK3, TARBP1, TAX1BP1, TBC1D1, TBC1D19, TBC1D8, TBCA, TBCD, TBCK, TCEA3, TCERG1, TCF20, TCF25, TCF7L1, TCF7L2, TCP11L2, TDRD3, TDRP, TECR, TEFM, TENM2, TENM3, TENM4, TENT2, TERF1, TERF2IP, TESK2, TEX9, TF, TFCP2, TFDP2, TFG, TGFB2, TGFBR3, THAP6, THBS4, THOC1, THRB, THSD1, THSD4, THSD7A, TIAM1, TIAM2, TIMP2, TIMP3, TIPARP, TJP1, TLE4, TLK1, TLN2, TM2D1, TM9SF3, TMA7, TMCC1, TMCO1, TMED8, TMEFF2, TMEM132A, TMEM132B, TMEM132C, TMEM144, TMEM164, TMEM168, TMEM170B, TMEM184B, TMEM220, TMEM232, TMEM260, TMEM38A, TMOD2, TMSB4X, TMTC1, TMTC2, TMX3, TNC, TNPO1, TNR, TNRC18, TNRC6A, TNRC6B, TNRC6C, TNS1, TNS2, TNXB, TOB2, TOGARAM1, TOM1L1, TOM1L2, TOMM7, TOP6BL, TOX, TP53BP2, TPCN1, TPM4, TPR, TPST1, TPT1, TRA2A, TRDN, TRERF1, TRIM33, TRIM4, TRIM56, TRIM66, TRIM9, TRIP12, TRMT10B, TRPC1, TRPM3, TRPM7, TSC22D1, TSC22D2, TSC22D4, TSHR, TSHZ2, TSLIG1, TSPAN7, TSPOAP1, TTC14, TTC17, TTC19, TTC3, TTC8, TTLL7, TTN, TTPA, TTYH1, TUBB2A, TUBB2B, TUSC3, TUT4, TYW5, U2SURP, UBA5, UBA6, UBE2E3, UBE2J1, UBE2R2, UBE3A, UBE4B, UBN2, UBR2, UBR3, UBXN4, UFL1, UGGT2, UGP2, UGT8, UHRF2, UNC5C, UNC79, UNC80, UPF3A, UQCR10, UQCRB, UQCRC2, UQCRH, URI1, USO1, USP15, USP16, USP24, USP25, USP3, USP32, USP40, USP47, USP54, UST, VCAN, VDAC3, VEGFA, VEZT, VGLL4, VIM, VOPP1, VPS13A, VPS13C, VPS29, VPS54, VWA8, WARS1, WASF3, WASHC3, WASHC4, WDFY2, WDFY3, WDPCP, WDR12, WDR17, WDR27, WDR35, WDR45, WDR49, WDR59, WDR7, WHRN, WIF1, WLS, WNK2, WNK3, WNT5B, WRN, WSB1, WWC1, WWOX, XAF1, XKR6, XPA, XPO1, XPR1, XRCC5, XRN1, XRRA1, XYLT1, YAP1, YARS1, YME1L1, YPEL2, YTHDC2, YTHDF1, YWHAQ, ZBED11, ZBTB16, ZBTB20, ZBTB43, ZBTB46, ZBTB7C, ZC2HC1A, ZC3H12C, ZC3H8, ZCCHC7, ZDHHC13, ZDHHC14, ZDHHC17, ZDHHC21, ZEB1, ZER1, ZFAND3, ZFAND6, ZFHX4, ZFP36L1, ZFR, ZFYVE16, ZFYVE21, ZHX2, ZHX3, ZMAT1, ZMIZ1, ZMYM2, ZMYM4, ZNF117, ZNF197, ZNF207, ZNF213, ZNF248, ZNF273, ZNF277, ZNF280D, ZNF292, ZNF302, ZNF326, ZNF334, ZNF44, ZNF462, ZNF516, ZNF518A, ZNF521, ZNF536, ZNF565, ZNF638, ZNF654, ZNF678, ZNF680, ZNF704, ZNF708, ZNF714, ZNF780B, ZNF793, ZNF827, ZNF862, ZNF91, ZNF98, ZNRF1, ZNRF3, ZRANB2, ZRANB3, ZSCAN18, ZSCAN5A, ZSWIM5, ZSWIM6, ZSWIM8
Column: DataSheet2.XLSX-31-ELMO2
Caption: Click here for additional data file

Genes (854): A2M, ABCA1, ABHD3, ABI1, ABR, ACAP3, ACER3, ACOT11, ACSL1, ACTB, ACTG1, ACTR2, ACTR3, ADAM28, ADAP2, ADGRG1, ADK, AFF1, AGAP1, AGAP3, AHNAK, AKAP13, AKR1A1, AKT3, ALCAM, ALOX5, ALPK1, ANAPC16, ANK2, ANKRD10, ANKRD11, ANKRD44, ANKS1A, ANKUB1, ANP32A, ANXA4, AOAH, AP1B1, AP2A2, APBB1IP, APOC1, APOO, APPL2, ARB2A, ARFIP1, ARHGAP12, ARHGAP15, ARHGAP17, ARHGAP20, ARHGAP24, ARHGAP25, ARHGAP26, ARHGAP5, ARID1B, ARID3A, ARID4B, ARPP21, ARRB1, ARRB2, ASAH1, ASCC3, ASH1L, ATG7, ATM, ATP1B3, ATP5F1E, ATP8B1, ATP8B4, ATXN1, AXL, B2M, B3GNT5, BACH1, BAG3, BANP, BBX, BCAR3, BCL2, BHLHE41, BIN1, BIN2, BLNK, BMP2K, BMPR2, BNC2, BNIP3L, BOD1L1, BRD4, BTG2, C11orf65, C1QA, C1QB, C1QC, C3, C6orf62, CABLES1, CACNA1D, CADM1, CADM2, CALCOCO2, CALM1, CAMK1D, CAPZA2, CAPZB, CCND3, CCNL1, CCNY, CD14, CD163L1, CD53, CD63, CD74, CD83, CD84, CDK19, CDK6, CEBPB, CEBPD, CELF2, CEMIP2, CERK, CERS4, CERS6, CFLAR, CHCHD7, CHD9, CHI3L1, CHST15, CHSY1, CIITA, CKB, CLASP1, CLEC16A, CLIP2, CLK1, CLMN, CMIP, CMKLR1, CMTM7, COL19A1, CPEB3, CPEB4, CPM, CREBBP, CREBRF, CRK, CRYAB, CSF1R, CSGALNACT1, CSMD1, CSNK1A1, CTBP2, CTNNA3, CTSB, CTSC, CTSL, CTSZ, CTTNBP2, CUL1, CUX1, CX3CR1, CYFIP1, CYP27A1, CYRIA, CYTH1, CYTH4, DAB2IP, DCTN4, DDX5, DENND1A, DENND3, DENND5A, DHFR, DHRSX, DIAPH2, DISC1, DLEU7, DNAAF9, DNAJB1, DNAJB2, DNAJB6, DNAJC13, DNAJC5, DNM2, DNM3, DOCK1, DOCK4, DOCK5, DOCK8, DPP10, DPYD, DRAM1, DSCAM, DST, DTNA, DTNB, DUSP10, DUSP16, DYNLL1, EDIL3, EEF1A1, EIF1, EIF4A2, EIF5, ELF2, ELL2, ELMO1, EML4, ENO4, ENTPD1, EPB41L2, EPB41L3, EPC1, ERBIN, ERC1, ERC2, ERGIC1, ERICH1, ESF1, ETV5, EVL, EZR, FAM110B, FAM13A, FAM149A, FAM168A, FAM177B, FAM193A, FAR2, FARP1, FBXL20, FBXO42, FCER1G, FCGBP, FCGR1A, FCGR3A, FCHO1, FCHO2, FGD2, FGD4, FHIT, FKBP5, FLI1, FLOT2, FMN1, FMNL1, FNBP1, FNBP4, FNDC3A, FNDC3B, FOSL2, FOXN3, FOXO3, FOXP1, FRMD4A, FRMD4B, FRMD5, FRYL, FTH1, FTL, FUS, FXR1, FYB1, GAB1, GAB2, GALNT2, GAPDH, GAREM1, GAS6, GATAD2B, GBE1, GCC2, GDI2, GFAP, GK, GLCCI1, GLDN, GLG1, GNA12, GNA13, GNAI2, GOLGA4, GPATCH2, GPATCH2L, GPBP1, GPCPD1, GPNMB, GPR34, GRAMD1B, GRAMD4, GRID2, GRK3, GRN, GSE1, GSN, GTF2IRD1, H2AC6, H2BC18, H3-3B, HDAC9, HECTD2, HERC1, HERC4, HIF1A, HIP1, HIPK2, HIVEP3, HK1, HLA-A, HLA-C, HLA-DRA, HMGN1, HNRNPA2B1, HNRNPC, HNRNPDL, HSP90AA1, HSP90AB1, HSP90B1, HSPA1A, HSPA1B, HSPA4, HSPA5, HSPB1, HSPH1, HTRA1, IBTK, ID2, IER2, IER3, IFI16, IFNGR1, IGF1R, IGSF21, IGSF6, IKZF1, IL17RA, IL18, IL1RAPL1, IL21R, IL6ST, IMMP2L, INF2, INO80D, INSR, IPCEF1, IQGAP1, IQGAP2, IRAG2, IRAK3, IRF8, IRS2, ITFG1, ITGA9, ITGAM, ITGB2, ITGB5, ITM2B, ITPKB, ITPR1, ITPR2, ITSN1, JADE2, JAK2, JARID2, JAZF1, JDP2, JMJD1C, KANSL1, KBTBD12, KCNIP1, KCNIP4, KCNQ3, KDM2A, KDM4B, KHDRBS1, KIAA0513, KIF13A, KIF16B, KIF1B, KLHL24, KLHL5, KLHL6, KYNU, LAP3, LAPTM5, LASP1, LCP2, LDLRAD3, LDLRAD4, LENG8, LGMN, LHFPL2, LILRB1, LILRB4, LIMD1, LINGO1, LITAF, LMO2, LPAR6, LPCAT2, LPP, LRCH1, LRRFIP1, LRRK1, LRRK2, LST1, LY86, LYN, LYST, MAD1L1, MAFB, MAGI1, MAGI2, MALT1, MAML2, MAN1A1, MAN2A1, MAP3K3, MAP3K5, MAP7, MAPK14, MARCHF3, MARCHF7, MB21D2, MBNL1, MBNL2, MBOAT7, MBP, MCF2L, MCF2L2, MCTP1, MED12L, MEF2A, MEF2C, MERTK, MGAT1, MGAT4A, MIB1, MIDEAS, MINK1, MIS18BP1, MITF, MKNK1, MNAT1, MNDA, MOB3A, MOB3B, MORC3, MPHOSPH8, MPZL1, MRPS6, MSI2, MSN, MSR1, MT-ATP6, MT-ATP8, MT-CO1, MT-CO2, MT-CO3, MT-CYB, MT-ND1, MT-ND2, MT-ND3, MT-ND4, MT-ND4L, MT-ND5, MT2A, MTSS1, MXI1, MYCBP2, MYO1D, MYO9B, N4BP2L2, NAALADL2, NAIP, NAMPT, NAV2, NAV3, NCAM2, NCK1, NCK2, NCKAP1L, NCKAP5, NCOR2, NDRG1, NEDD4L, NFAT5, NFATC3, NFIA, NFIC, NFKBIZ, NHSL1, NOL4L, NPAS3, NPC1, NPEPPS, NPL, NR6A1, NRDC, NSD2, NUFIP2, NUP160, OGFRL1, OLR1, OPRM1, OSBPL3, OSBPL6, OTULINL, P2RY12, P4HA1, PABPC1, PACS1, PADI2, PAFAH1B1, PAG1, PAQR3, PARP14, PARP8, PARVB, PARVG, PCDH9, PCP4, PCSK5, PDE1C, PDE4A, PDE4B, PDE4DIP, PDE8A, PDGFC, PDK4, PDS5A, PEAK1, PEBP1, PELI1, PENK, PER1, PEX5L, PFKFB3, PFKL, PGK1, PHACTR1, PHACTR2, PHF20, PHF21A, PHLPP1, PHYKPL, PILRA, PIP4K2A, PITPNC1, PKM, PKN2, PLA2G4A, PLCG2, PLCL1, PLCL2, PLD1, PLEK, PLEKHA2, PLEKHA7, PLEKHO1, PLP1, PLXNC1, PMS1, PNISR, PNN, PPARD, PPP1CB, PPP1R12A, PPP3CA, PRAM1, PRDM1, PREX1, PRKAG2, PRKCA, PRKCB, PRKCE, PRKD3, PRMT2, PRP4K, PRRC2C, PSMA1, PTGES3, PTK2B, PTPN2, PTPRC, PTPRD, PTPRG, PTPRJ, PTPRK, PTPRM, PXK, QTMAN, RAB11A, RAB1A, RAB20, RAB27A, RAB31, RABGAP1L, RALGAPA2, RANBP3L, RANGAP1, RAPGEF1, RASA3, RASGEF1B, RASGEF1C, RASGRP3, RASSF1, RASSF2, RASSF4, RASSF8, RB1, RBM47, RCBTB2, RCSD1, RERE, RGS1, RGS10, RGS12, RHOT1, RIN3, RNF111, RNF144B, RNF149, RNF220, RPL10, RPL11, RPL14, RPL15, RPL19, RPL23A, RPL29, RPL30, RPL32, RPL41, RPL5, RPL6, RPLP1, RPS19, RPS23, RPS24, RPS25, RPS27A, RPS4X, RPS6, RPS7, RREB1, RSRP1, RTN3, RTN4, RTTN, RUBCNL, RUFY3, RXRA, RYR2, S100A11, S100Z, SAMD12, SAMSN1, SARAF, SAT1, SCFD2, SCIN, SCLT1, SDCBP, SDCCAG8, SDK1, SENP6, SERF2, SERINC5, SERP1, SERPINB9, SETBP1, SETX, SFPQ, SH3BGRL, SH3BP5, SH3PXD2B, SH3RF3, SHMT1, SHTN1, SIK3, SIPA1L1, SIPA1L2, SIPA1L3, SKAP2, SLA, SLC16A10, SLC16A3, SLC1A3, SLC26A3, SLC27A6, SLC2A5, SLC2A9, SLC30A10, SLC38A2, SLC39A11, SLC43A2, SLC44A1, SLC4A7, SLC6A6, SLC7A5, SLC7A6, SLC9A9, SMARCA2, SMARCA4, SMIM35, SMURF1, SNCA, SNX27, SNX29, SNX3, SNX6, SOCS6, SON, SORCS2, SORL1, SORT1, SP100, SP110, SPACA6, SPATA6, SPATS2L, SPIDR, SPON1, SPP1, SPRED1, SPTLC2, SRGAP1, SRGAP2, SRGAP2B, SRGN, SRPK2, SRSF7, SSBP2, SSH2, ST18, ST3GAL1, ST3GAL2, ST6GAL1, ST6GALNAC3, ST7, STAB1, STARD13, STIP1, SUFU, SUMF1, SYK, SYNDIG1, SYT17, SYTL3, TAB2, TAF15, TAF1D, TANC2, TAOK1, TBC1D16, TBC1D5, TCF12, TCF25, TCF4, TFRC, TGFBR1, TGFBR2, THEMIS2, THRB, TIAM1, TIMP2, TLN2, TLR1, TLR2, TMCC3, TMEM156, TMEM163, TMEM176B, TMEM181, TMEM51, TMIGD3, TMSB10, TMSB4X, TMTC2, TNFAIP8, TNFRSF1B, TNPO1, TNRC18, TNRC6B, TPM3, TPT1, TRA2A, TRANK1, TRIM22, TRIO, TRIP12, TRPS1, TSC22D3, TTC14, TTC17, TTC28, TTC7A, TTYH3, TUBA1A, TUBA1B, TXNIP, UBB, UBC, UBE2B, UBE2D2, UBE2J1, UBE2R2, UBXN2B, UGCG, UGGT2, UHRF2, USO1, USP15, USP36, UTRN, UVRAG, VPS13C, VRK2, VSIG4, VTI1A, WBP1L, WDFY3, WDFY4, WDPCP, WIPI1, WNK1, WSB1, WWOX, XAF1, XPO1, XRCC5, YPEL2, YTHDC2, ZBTB1, ZBTB16, ZBTB20, ZDHHC21, ZEB1, ZFHX3, ZFP36, ZFP36L1, ZFP36L2, ZHX2, ZMIZ1, ZMYND8, ZNF124, ZNF292, ZNF331, ZNF516, ZNF518A, ZNF804A, ZNRF2, ZRANB2
Column: DataSheet2.XLSX-32-MAP4K4
Caption: Click here for additional data file

Genes (747): ABAT, ABCA1, ABCG1, ABHD2, ABHD3, ABR, ACACA, ACAP3, ACTB, ACTG1, ADGRB3, ADGRG1, ADGRL1, ADGRL3, ADK, AFAP1, AGAP1, AGBL4, AGO2, AHI1, AIG1, AJAP1, AKT3, ALCAM, ALK, AMZ1, ANK2, ANKRD10, ANKRD55, ANKS1B, ANKUB1, ANO4, ANO6, AP3D1, APBB2, APCDD1, APOD, APOE, APOLD1, APOO, ARFGEF3, ARHGAP24, ARHGAP35, ARHGEF6, ARID5B, ARMCX4, ARPP19, ARPP21, ASAP1, ASH1L, ASIC2, ASTN2, ATF7IP2, ATOSA, ATP1A1, ATP2B1, ATP2B4, ATP8A1, ATRNL1, ATXN1, AUTS2, B2M, BACH1, BASP1, BAZ2B, BBS9, BCAN, BCAS3, BCL2L14, BCL6, BCR, BEST3, BEX2, BEX3, BEX4, BICD1, BIRC6, BNIP3L, BPTF, BRD4, BRINP1, C1QL1, C2orf72, CA10, CAB39L, CACNA1A, CACNA1E, CACNA1G, CACNA2D1, CACNA2D3, CACNB2, CADM1, CADM2, CALM1, CALN1, CAPN2, CASTOR2, CCDC14, CCDC66, CCND3, CCSER2, CD46, CD63, CD82, CD9, CDH13, CDH18, CDH19, CDH20, CDKL1, CECR2, CELF2, CEP112, CERS4, CERS6, CHD2, CHORDC1, CHST11, CHST3, CHST9, CIRBP, CKB, CLASP1, CLIP2, CLVS1, CMC2, CNTN3, CNTN5, COBL, COL19A1, COL27A1, COL9A1, COL9A2, COL9A3, COXFA4, CPE, CPEB3, CRACD, CRADD, CREBBP, CREM, CRISPLD2, CRLF3, CRYAB, CSGALNACT1, CSMD1, CSMD3, CSPG5, CSRNP3, CST3, CTNNA2, CTNNA3, CTNND2, CTXND1, CUX2, CXADR, CXXC4, CYRIB, DBI, DCC, DDAH1, DDX18, DDX24, DDX5, DENND2B, DGKB, DGKG, DHRSX, DIP2B, DIP2C, DIXDC1, DLGAP4, DNAH11, DNAJB1, DNAJB2, DNM1L, DNM3, DOCK1, DOCK10, DOCK4, DOCK9, DPP10, DPP6, DPYSL2, DPYSL3, DPYSL5, DSCAM, DSCAML1, DST, DYNLL1, EDIL3, EEF1A1, EGFR, EID1, EIF1, EIF4A2, ELAVL3, EML2, EML4, ENAH, ENOSF1, ENOX1, ENSA, EPC1, EPHB1, EPN2, ERBB4, ERBIN, ERC1, ETV1, FAM13A, FAM13C, FAM193A, FAM222A, FBLN2, FGF12, FGF14, FHOD3, FIGN, FKBP5, FLRT2, FMN2, FMNL2, FMNL3, FNBP4, FOXN2, FOXN3, FOXP1, FRMD4A, FTH1, FTL, FUS, FUT9, FXR1, GAB1, GALNT1, GALNT13, GALNT2, GALNT7, GALR1, GAPDH, GFAP, GHR, GINS3, GMDS, GNG7, GNPTAB, GOLGA8A, GOLGA8B, GOLM1, GPATCH2, GPATCH2L, GPC5, GPC6, GPCPD1, GPM6A, GPNMB, GPR155, GPR17, GPRC5B, GRAMD1B, GRIA2, GRIA4, GRID2, GRM5, GRM7, GSG1L, GTF2IRD1, H3-3B, HDAC4, HDAC9, HECTD1, HECW1, HEPN1, HERC1, HFM1, HIBCH, HIF3A, HIP1, HLA-A, HLA-C, HMGB1, HMGN1, HNRNPA2B1, HNRNPC, HNRNPDL, HNRNPR, HS3ST1, HSP90AA1, HSPA1A, HSPA1B, HSPA4L, HSPA5, HSPB1, HSPH1, IARS1, ICA1, IGF1R, IL1RAP, IL1RAPL1, INO80D, INSR, IRS2, ITM2B, ITM2C, ITPR2, KANSL1, KANSL1L, KAT2B, KAZN, KCNAB1, KCND2, KCNH8, KCNIP1, KCNIP3, KCNIP4, KCNJ3, KCNMA1, KCNQ1, KCNQ2, KCTD16, KDM4B, KIAA0319L, KIAA1217, KIAA1328, KIAA1958, KIF13A, KIF1B, KIF3A, KIF3C, KIZ, KLF12, KLF15, KLHL23, KLHL28, KLRD1, L3MBTL4, LAMA4, LCOR, LENG8, LIFR, LIMA1, LIMD1, LINGO1, LMTK1, LNX1, LPGAT1, LPP, LRFN5, LRMDA, LRP1B, LRP6, LRRC1, LRRC4C, LRRC7, LRRFIP1, LRRFIP2, LSAMP, MACF1, MAGI1, MAGI2, MAML2, MAN2A1, MAP1A, MAP2, MAP2K4, MAP3K5, MAPK10, MAPK8, MAPT, MARCKSL1, MAST4, MBNL1, MBNL2, MBP, MCF2L2, MDH1, MEGF11, MEIS2, MFF, MGLL, MGST1, MIB1, MKLN1, MMP16, MON2, MPDZ, MROH9, MRPS5, MRPS6, MSRA, MT-ATP6, MT-CO1, MT-CO2, MT-CO3, MT-CYB, MT-ND1, MT-ND2, MT-ND3, MT-ND4, MT-ND4L, MT-ND5, MT2A, MTERF1, MYO16, MYO9B, MYT1L, N4BP2L2, NAALAD2, NAPEPLD, NBPF1, NCALD, NCAM1, NCAM2, NDRG2, NDUFAF6, NDUFV1, NEDD9, NFASC, NFIA, NFIB, NFIX, NHSL1, NKAIN4, NKTR, NLGN1, NOS1, NOVA1, NPAS2, NPAS3, NR6A1, NRCAM, NRDC, NRG3, NRXN1, NRXN2, NSF, NT5E, NTNG1, NTRK2, NTRK3, OLIG1, OPHN1, ORMDL1, OSBPL1A, OSBPL8, P2RX7, P2RY14, P3H2, P4HA1, PAK1, PALLD, PAPOLA, PARD3, PARD3B, PBX3, PCDH7, PCDH9, PCMTD2, PCNX4, PCP4, PCSK1N, PDCD6IP, PDE4B, PDE4D, PDE5A, PDE7B, PDS5A, PDXDC1, PDZD2, PDZRN3, PEBP1, PER3, PEX5L, PGRMC1, PHACTR1, PHACTR3, PHYHIPL, PHYKPL, PIGC, PIK3CA, PIP4K2A, PITPNC1, PKD1, PKP4, PLAT, PLCE1, PLCG2, PLEKHA6, PLLP, PLP1, PLPP4, PLPPR1, PLXDC2, PMEPA1, PMP2, PNN, PPM1B, PPP1R9A, PPP2R3A, PREX2, PRKCA, PRKCB, PRKCE, PRKD1, PRMT2, PRP4K, PRRC2C, PRUNE2, PSAP, PTGES3, PTN, PTPN13, PTPRE, PTPRG, PTPRJ, PTPRK, PTPRS, PTPRT, PTPRZ1, PXK, QKI, RAB10, RAB11A, RAB31, RAB3C, RAD18, RANBP17, RAP1GAP, RAPGEF5, RASAL2, RASGEF1B, RBFOX1, RBM39, RCN2, RDX, REV3L, RFTN2, RFX3, RFX4, RHOBTB3, RIC3, RIMS2, RIN2, RIT2, RNF111, RNF150, RNF157, RNF220, ROBO2, RORA, RPL10, RPL10A, RPL11, RPL13, RPL14, RPL15, RPL23A, RPL29, RPL30, RPL41, RPL6, RPS15, RPS7, RTN4, RXRA, RYR2, S100B, SAMD4A, SAMHD1, SARAF, SASH1, SAT1, SBF2, SCARB2, SCD5, SCG3, SCG5, SCRG1, SECISBP2, SEM1, SEMA3E, SEMA5A, SENP7, SERINC5, SERPINE2, SFPQ, SGCD, SGCE, SGIP1, SGK1, SGK3, SHC2, SHC3, SHISA6, SHISA9, SHROOM4, SIK3, SIPA1L3, SLC1A2, SLC1A3, SLC22A17, SLC24A2, SLC24A3, SLC26A3, SLC27A6, SLC30A10, SLC35D4, SLC39A11, SLC44A1, SLC9A9, SMARCA2, SMCHD1, SMYD3, SNAP25, SNRNP70, SNTG1, SON, SORBS1, SORCS2, SOS1, SOX13, SOX4, SOX5, SPATA6, SPCS2, SPECC1, SPHKAP, SPOCK1, SPOCK3, SPON1, SPRED1, SPTBN4, SREBF2, SRGAP1, SRP14, SRRM2, SRSF11, SRSF5, SRSF7, ST18, ST6GAL2, ST8SIA5, STK32A, STK32B, STRBP, SUMF1, SUSD1, SUSD4, SYN2, SYN3, SYNE1, SYNE2, SYT11, SYT14, SYT17, TAF1D, TAOK3, TARBP1, TAX1BP1, TBL1XR1, TCF12, TCF25, TCF4, TCF7L1, TENM4, TERF2IP, TFDP2, THBS4, TIAM1, TIAM2, TIMP3, TMBIM6, TMEFF2, TMEM132C, TMEM163, TMSB4X, TMTC2, TNK2, TNKS, TNR, TNRC6B, TNS1, TOB2, TOX, TRHDE, TRIM2, TRPC1, TSC22D1, TSPAN5, TSPAN7, TTC17, TTC6, TUBA1A, TUBB2B, TUT4, U2SURP, UBB, UBC, UBE4B, UBR5, UGGT2, UNC5C, UNC79, UNC80, UPF3A, UPP2, URI1, USP54, UST, UTP23, VCAN, VEGFA, WDPCP, WIPF1, WSB1, WWP2, XKR4, XRCC5, XYLT1, YME1L1, ZBTB16, ZBTB20, ZCCHC14, ZCCHC24, ZDHHC14, ZDHHC21, ZER1, ZFHX3, ZFHX4, ZFYVE16, ZHX2, ZHX3, ZMAT1, ZMIZ1, ZMYND8, ZNF207, ZNF248, ZNF302, ZNF385D, ZNF518A, ZNF565, ZNF586, ZNF608, ZNF704, ZNF708, ZNF862
Column: DataSheet2.XLSX-33-MDGA2
Caption: Click here for additional data file

Paper: PMC8554124 (part 7 of 20)
